Paper: PMC12122882
Gene lists read by software from the paper's tables and supplementary files (Rummagene). Names were converted to human gene symbols, whatever the organism studied; row order is not kept.

Column: 41467_2025_59854_MOESM4_ESM.xlsx-supp_fig4-RNAseq_-_supp_fig4b
Genes (279): ALDH1A1 MAMDC2 TMEM63C PRMT8 CELSR3 DISP2 ATP1A3 THSD7B TUNAR XKR4 KCNH8 PLA1A AMER3 MANEAL GJA5 CPNE4 HLA-DOA CPLX2 PRSS35 SEC14L5 TNC LCK TBC1D4 RUNDC3A ARL4C SNAP25 SPX MAPK11 IRX6 SIM2 EIF3G HPGD CKMT1A GJA1 ZNF385A CACNA1B HCN3 MEGF6 RBM11 CPS1 SCN3B PRSS23 CALB1 RIPK3 GABRB3 SLC8A2 DDX25 INA ZNF385B CALCRL TMEM200A ACSF2 RPS5 TRIM9 SCAMP5 SYP MYT1 GPRIN1 TMEM178B GPRIN2 PTPRN2 ZNF229 GPR158 PCDHA1 TMEM163 PSD CRTAC1 CDH4 SGCD CPT1C PTPRN CEMIP TCEANC2 CCZ1B RIMS2 PAPPA2 UNC80 DLGAP3 TPBGL FUZ SLC25A41 UNC5A DDX49 SCG3 OR7D2 EPHA10 CKMT1B ZNF235 SDC3 IPCEF1 PCBP3 HRNR TNNT1 PHF21B HCN2 WRAP73 DIRAS1 LHFPL4 TCERG1L ITM2A WDR3 CCDC88B UBL7 SLC35F4 RTN2 CAMK2N2 GPR155 CHI3L1 SIPA1L2 MAGEH1 KCNJ6 BRSK2 ANO5 GNAO1 RGS20 PTPRH STXBP5L ANKRD34C PCDH7 MAP3K7CL SPIRE2 MAGI2 TIGD1 VCF2 IMPDH2 CEP15 SPTBN4 ZNF485 B3GAT1 SYT4 TMOD1 ZNF157 GSTO2 MAP3K15 SPATA22 IRX5 APEX2 CHRNB2 SYT5 HOXC9 GRM4 PLCL2 PDE4C SHISA6 UNC79 VGF CCM2L CLPSL1 HEY2 NCR3LG1 ACTL6B SPESP1 RIMS3 PHLDA1 SLC35G2 VNN2 SYN1 SLC12A1 MAPK8IP2 FNDC10 ST8SIA3 EDA YBEY NBPF15 NEFH BSN OR2I1 PAX5 PRKAR1B NPIPA5 MAP3K9 TMEM54 MAST1 HGFAC GNG4 FIBIN LEMD1 KLRG1 XKR7 CCDC39 KIF6 KCNK3 SLC7A11 CHGA CPLX1 CPNE9 TMEM145 ERBB4 SRRM3 NMNAT2 ASPHD1 PLAC9 KCNH6 MGAT5B CPE ZNF45 PGAP4 NAT2 RBFOX3 CNTN4 KCNQ2 FOXR2 MCOLN2 ZNF883 EPHB1 TMEM121B SHC3 POU2F2 STIM1 SULT4A1 P2RX5 HS3ST2 ONECUT2 MTURN ARAP3 DKK3 ZNF343 SCN2A HOXC11 ESPNL CHL1 DPH2 TMEM151A NALF2 FTSJ3 MFGE8 TNNI3 PCSK1 EDA2R CFAP65 CYP2S1 DRD2 CDK5R2 AGAP4 ISG20L2 ASIC2 CCN6 ADAM21 HOXC10 STMN3 KREMEN2 PPFIA3 SLC20A1 GRIP2 MTTP ZNF239 KHDC1 UNC13A ZNF284 FBXO41 BEX1 PEX6 GOLGA7B SLC68A1 CLVS1 TMEM200B CELF4 DNAJC12 FGF12 SEZ6L2 SYT14 SLC7A14 PCLO TMEM198 RERG VSTM2L LDOC1 AP3B2 SLC12A5 SORBS1 JPH3 CHGB LRRC73 RELL2 FAM120C HOXC8 FCGR2A OPCML SIRAL2
